Paper: PMC12048935
Gene lists read by software from the paper's tables and supplementary files (Rummagene). Names were converted to human gene symbols, whatever the organism studied; row order is not kept.

Column: 12967_2025_6489_MOESM4_ESM.pdf-10-Unnamed_4
Genes (36): KRAS, CD69, ZFHX4, ANGPTL4, CAV1, LAMB3, PTPRC, KIF23, TMT1A, CCDC68, LRP1B, SPTA1, AKAP12, TTN, RPS19, NAV3, APOB, COL4A3, ANK2, PCLO, COL11A1, MKI67, XIRP2, ZNF536, EFNB2, CD79A, SLC7A11, SCNN1B, RRAS, CSMD3, FAT3, USH2A, FLG, DAAM2, PCDH15, RYR2

Column: 12967_2025_6489_MOESM8_ESM.xlsx-Sheet1-Supplementary_Table_2_The_information_of_Ribosome_biogenesis-related_genes
Genes (53): ERCC2, RPL35, NOP56, EXOSC6, MTERF4, UTP14A, RPP30, DKC1, NUDT16, HELQ, KRR1, RPP38, PWP1, MPHOSPH6, RPUSD1, FBL, FTSJ3, FASTKD2, TBL3, MPHOSPH10, DDX17, NSA2, DDX52, XRN2, ERI2, MYBBP1A, WDR36, NOP9, DDX10, WDR3, DDX3X, MALSU1, PIH1D2, BUD23, SRFBP1, TSR3, RPP40, NPM3, EMG1, MRPL10, C1D, RCL1, SAMTOR, DIS3, EBNA1BP2, RPL10L, LSM6, LTO1, POP7, EXOSC8, DHX30, METTL15, POP4

Column: 12967_2025_6489_MOESM8_ESM.xlsx-Sheet1-Unnamed_1
Genes (54): ISG20, RRP1B, SENP3, RRP12, PDCD11, DIMT1, GTF2H5, FBLL1, RSL1D1, VCX, RRP7A, DDX51, AATF, DCAF13, RPUSD3, MRPL22, NOL11, ABT1, NOP53, UTP25, NOB1, MTREX, NSUN4, RRP8, RPUSD2, RBIS, EXOSC2, PELP1, EIF6, NGDN, ZNF658, DROSHA, MDN1, GTF3A, MTG2, METTL5, WDR43, RPSA, RRS1, BOP1, ZCCHC4, RPL7L1, GLUL, UTP20, GTPBP4, FRG1, RPL10A, NOC2L, EXOSC7, MRM2, ERAL1, PES1, SNU13, GNL2

Column: 12967_2025_6489_MOESM8_ESM.xlsx-Sheet1-Unnamed_2
Genes (55): NOP16, HEATR1, NVL, WDR55, UTP11, NUP88, NOP58, UTP18, EXOSC1, EXOSC10, NPM1, PIN4, METTL25B, DDX47, PAK1IP1, ESF1, WBP11, EXOSC4, DHX29, GAR1, TFB1M, SIRT7, NIP7, MRPL20, RRP15, WDR74, MTERF3, TRMT61B, DDX56, SBDS, NLE1, PA2G4, MRPS2, RSL24D1, FCF1, MRTO4, DDX49, RPP25, EXOSC9, YBEY, RPS27L, MRPS7, NOL8, HEATR3, RPL26L1, TRMT112, NMD3, GNL3L, GEMIN4, NOP2, ZNHIT6, POP5, TEX10, EXOSC3, PIH1D1

Column: 12967_2025_6489_MOESM8_ESM.xlsx-Sheet1-Unnamed_3
Genes (54): EXOSC5, PTEN, BRIX1, SDAD1, RPL7, RAN, DDX27, RPL6, IMP3, RPL11, LSG1, RPS5, SHQ1, RPL10, NHP2, UTP3, RNASEL, WDR12, DDX28, PRKDC, MRM3, ABCE1, NOP10, RPS6, RPL24, DHX37, USP36, RPL3L, TSR1, RPS8, RPL27, RPL5, REXO4, NSUN5, PWP2, UTP6, RPL38, RPS9, RPL26, WDR18, CHD7, RPL3, NAT10, LYAR, RIOK2, RPLP0, RPS7, RPS10, RPL23A, RPS2, RPL7A, THUMPD1, PPAN, RPL35A

Column: 12967_2025_6489_MOESM8_ESM.xlsx-Sheet1-Unnamed_4
Genes (55): SUV39H1, ISG20L2, UTP15, TSC1, SURF6, RPS21, NOL9, MPV17L2, C1QBP, KRI1, NSUN3, MRPL1, RPS17, MAK16, RIOX2, MRPL36, NIFK, MRM1, RIOK1, ERI3, RPS27, RPS19, NOM1, RPS25, NOC4L, NOL10, UTP4, RPS14, TFB2M, RPUSD4, CUL4A, XRCC5, EFL1, DDX31, NOL6, CUL4B, RPS28, TENT4B, RPF1, RBFA, METTL16, MRPS11, RPS16, WDR75, LAS1L, TRAF7, EIF2A, METTL17, XPO1, BYSL, RPS15, RPF2, DDX54, RPS24, UTP23

Column: 12967_2025_6489_MOESM8_ESM.xlsx-Sheet1-Unnamed_5
Genes (53): MACROH2A1, IPPK, GTF3C3, URB1, SART1, DDX18, MARS1, FDXACB1, GTF3C4, ZNHIT3, TSR2, ANG, TP53, EIF4A3, TAF1B, SMARCB1, SLX9, RRP36, SMARCA4, WDR46, RIOK3, RRP1, MTOR, URB2, ZNF622, POLR1G, POLR1E, GTF3C2, RRP9, HELB, KAT2B, IMP4, BMS1, MACROH2A2, NUCLEOLIN, DDX11, GTPBP10, GTF3C1, LTV1, RPL14, TCOF1, POLR1B, BRF1, NOP14, DDX21, NOLC1, NAF1, UTP14C, ERI1, GTF3C6, GTF3C5, SPIN1, CAVIN1

Column: 12967_2025_6489_MOESM9_ESM.xlsx-Sheet1-Supplementary_Table_3_83_RiboSis-related_genes_with_prognostic_significance
Genes (83): UHRF1, APRT, CCDC68, B3GALNT1, DAAM2, CAV1, SPATA18, SCNN1B, GPIHBP1, CCNJL, HLX, VIPR1, RAN, SPARCL1, DLC1, RPS2, MKI67, ATP13A4, CDA, RPS19, DNAH12, RASSF8, ADGRE3, SDCBP2, S100A16, ANGPTL4, PTGDS, FAT1, ESYT3, NUCLEOLIN, CASS4, ITGA8, FAM114A1, RRAS, PABPC1, CPAMD8, TMT1A, SPIB, KRT80, TNS1, SYNPO, YWHAZ, FRMD3, RPS26, COL4A3, A2M, PRKCE, JAM2, CLEC3B, SELENOP, CD79A, NFIX, RPL38, FAM111B, LAMB3, TPX2, NFAM1, LTB, ANOS1, NPM1, CDKN1C, FOXF1, FZD4, URB2, SLC7A11, CCDC170, CA4, SUSD2, GPX8, FERMT2, ADGRF5, CLIC6, CD69, CGNL1, KIF23, BTNL9, RNASE1, MBOAT7, EFNB2, PLIN5, AKAP12, RASSF9, PTPRC
